Source: Rummagene, which extracts columns of genes from supplementary tables. Genes are given as human symbols even where the study used another organism, and not in the table's order.

Genes (1993): A1BG, A2M, A2ML1, AARS1, ABAT, ABCB1, ABCB11, ABHD10, ABI3BP, ABRAXAS2, ACAA1, ACAA2, ACADM, ACADS, ACADSB, ACAN, ACAT1, ACAT2, ACBD3, ACE, ACE2, ACIN1, ACLY, ACO1, ACO2, ACOT7, ACOT9, ACOX2, ACP5, ACSL1, ACSS1, ACSS2, ACTB, ACTBL2, ACTL6A, ACTN1, ACTN4, ACTR2, ACTR3, ACY1, ADA, ADA2, ADAM10, ADAMDEC1, ADAMTS13, ADAMTS8, ADAMTSL2, ADAMTSL4, ADD1, ADGRA3, ADGRE5, ADGRF5, ADGRG2, ADGRG6, ADGRL2, ADGRL4, ADH1A, ADH1B, ADH4, ADH5, ADH6, ADIPOQ, ADSL, ADSS2, AEBP1, AFM, AGA, AGL, AGR3, AGRN, AGT, AGXT, AHCY, AHNAK, AHSA1, AHSG, AIFM1, AK1, AK2, AKAP12, AKAP13, AKR1A1, AKR1B1, AKR7A2, AKR7A3, ALAD, ALB, ALCAM, ALDH16A1, ALDH1A1, ALDH1L1, ALDH2, ALDH7A1, ALDH9A1, ALDOA, ALDOB, ALDOC, ALOX12B, ALPL, AMACR, AMBP, AMDHD1, AMDHD2, AMH, AMPD2, AMY1A, AMY2A, ANG, ANGPT1, ANGPT2, ANGPTL1, ANGPTL2, ANGPTL3, ANGPTL4, ANGPTL6, ANK1, ANKFY1, ANP32A, ANPEP, ANTXR1, ANTXR2, ANXA1, ANXA11, ANXA2, ANXA3, ANXA4, ANXA5, ANXA6, AOC3, AOX1, AP1B1, AP1G1, AP1G2, AP1M1, AP2A2, APBB1IP, APCS, APEH, APEX1, APIP, APLP1, APLP2, APMAP, APOA1, APOA2, APOA4, APOA5, APOB, APOBEC3A, APOBEC3G, APOBR, APOC1, APOC2, APOC3, APOC4, APOD, APOE, APOF, APOH, APOL1, APOL2, APOL3, APOM, APP, ARAP1, ARCN1, ARF4, ARF5, ARF6, ARG1, ARHGAP1, ARHGAP25, ARHGDIA, ARHGDIB, ARHGEF1, ARIH2, ARL8A, ARL8B, ARPC1A, ARPC1B, ARPC2, ARPC3, ARPC4, ARPC5, ARRB1, ARSG, ART3, ART4, ASAH1, ASAH2, ASGR2, ASL, ASPN, ASS1, ATF6, ATF6B, ATG3, ATIC, ATP1A1, ATP5F1A, ATP5F1B, ATP6AP1, ATP6AP2, ATP6V1A, ATP6V1B2, ATP6V1H, ATRN, AXL, AZGP1, B2M, B3GNT2, B3GNT7, B3GNT8, B4GAT1, BAAT, BACC1, BAG2, BAG6, BAIAP2, BASP1, BCAM, BCAT1, BCHE, BGN, BHMT, BHMT2, BIN1, BIN2, BIRC6, BLMH, BLVRA, BLVRB, BMP1, BMP10, BOC, BOLA2, BPGM, BPI, BPIFB1, BPNT1, BPNT2, BRCC3, BSG, BST1, BTD, BUB3, C1QA, C1QB, C1QC, C1QTNF3, C1QTNF5, C1R, C1RL, C1S, C1orf56, C2, C3, C4A, C4B, C4BPA, C4BPB, C5, C6, C7, C8A, C8B, C8G, C9, CA1, CA2, CA3, CAB39, CACHD1, CACNA2D1, CACNA2D2, CACYBP, CAD, CALD1, CALM1, CALML3, CALML5, CALR, CALU, CAMK2A, CAMK2B, CAMK2D, CAMP, CAND1, CANT1, CANX, CAP1, CAPG, CAPN1, CAPN2, CAPNS1, CAPRIN1, CAPZA1, CAPZA2, CAPZB, CARM1, CARS1, CASP14, CASP3, CAST, CAT, CBLN4, CBR1, CBR4, CCAR2, CCDC126, CCN2, CCN3, CCT2, CCT3, CCT8, CD109, CD14, CD163, CD177, CD209, CD248, CD44, CD48, CD55, CD59, CD5L, CD74, CD8A, CD93, CD96, CD99, CDA, CDC37, CDC42, CDH1, CDH11, CDH13, CDH17, CDH2, CDH5, CDH6, CDHR2, CDHR5, CDK6, CDON, CDSN, CEACAM1, CELA3A, CELA3B, CEMIP, CEMIP2, CERT1, CES1, CES2, CETP, CFB, CFD, CFH, CFHR1, CFHR2, CFHR3, CFHR4, CFHR5, CFI, CFL1, CFP, CHAD, CHGA, CHGB, CHI3L1, CHID1, CHIT1, CHL1, CHRD, CHRDL2, CHST10, CHST12, CHST15, CHST3, CILP, CILP2, CKM, CLCA1, CLEC11A, CLEC3B, CLIC1, CLIC4, CLIP1, CLN5, CLSTN1, CLSTN3, CLTC, CLU, CNDP1, CNDP2, CNN2, CNOT1, CNTFR, CNTN1, CNTN3, CNTN4, CNTN6, COL11A2, COL12A1, COL14A1, COL15A1, COL17A1, COL18A1, COL1A1, COL1A2, COL2A1, COL3A1, COL4A2, COL5A1, COL5A2, COL6A1, COL6A2, COL6A3, COLEC10, COLEC11, COLEC12, COMP, COPA, COPB1, COPB2, COPE, COPG1, COPS2, COPS3, COPS4, COPS5, COPS6, COPS7A, COPS7B, CORO1A, CORO1B, CORO7, COTL1, CP, CPA1, CPB1, CPB2, CPD, CPM, CPN1, CPN2, CPNE3, CPOX, CPPED1, CPQ, CPS1, CPSF6, CPXM1, CR1, CR2, CRELD1, CRELD2, CRHBP, CRISP3, CRKL, CRLF3, CRP, CRTAC1, CRYL1, CRYZ, CS, CSE1L, CSF1, CSF1R, CSPG4, CSRP1, CST3, CST6, CSTF2, CTBS, CTPS1, CTR9, CTRC, CTSA, CTSB, CTSC, CTSD, CTSF, CTSG, CTSH, CTSL, CTSS, CTSW, CTSZ, CUL1, CUL2, CUL3, CUL4B, CX3CL1, CYB5A, CYCS, CYFIP1, CYFIP2, CYRIB, CYTL1, DAG1, DARS1, DBH, DBI, DBNL, DCAF8, DCBLD1, DCBLD2, DCD, DCHS1, DCPH1, DCPS, DCTN1, DCTN4, DCTPP1, DCXR, DDAH2, DDB1, DDC, DDT, DDX17, DDX3X, DDX42, DECR1, DERA, DHPS, DHX15, DIAPH1, DKK3, DLD, DLL1, DMGDH, DMKN, DNAJA1, DNAJA2, DNAJC3, DNM1L, DNM2, DNMT1, DNPEP, DPEP2, DPP3, DPP4, DPP7, DPP9, DPT, DPYD, DPYS, DPYSL2, DSC1, DSC2, DSC3, DSG1, DSG2, DSP, DSPP, DUT, DYNC1H1, ECE1, ECH1, ECHDC2, ECHDC3, ECI1, ECM1, ECM2, EEF1A1, EEF1B2, EEF1D, EEF1G, EEF2, EFEMP1, EFEMP2, EFHD2, EFTUD2, EGF, EGFR, EHBP1L1, EHD1, EHD3, EHD4, EIF2S1, EIF2S3, EIF3A, EIF3B, EIF3C, EIF3E, EIF3F, EIF3G, EIF3H, EIF3I, EIF3J, EIF3L, EIF3M, EIF4A1, EIF4A3, EIF4E, EIF4G1, EIF5A, ELMO1, EMILIN1, EMILIN2, EML2, EML4, ENG, ENO1, ENO2, ENO3, ENPEP, ENPP1, ENPP2, ENPP7, ENTPD5, EPB41, EPB41L2, EPB41L3, EPB42, EPDR1, EPHA1, EPHA4, EPHA7, EPHB2, EPHX1, EPHX2, EPPK1, EPRS1, EPX, ERAP1, ERAP2, ERP44, ERVMER34-1, ESD, ESM1, ESYT1, ETF1, ETFA, ETFB, ETFDH, EVL, EXOSC2, EXOSC9, EXT1, EXT2, EXTL2, EZR, F10, F11, F12, F13A1, F13B, F2, F5, F7, F8, F9, FABP1, FABP5, FAH, FAM20A, FAM20C, FAM234A, FAM3C, FAP, FAS, FASN, FAT1, FAT4, FBLN1, FBLN2, FBLN5, FBLN7, FBN1, FBN2, FBP1, FBXO6, FBXO7, FCAMR, FCGBP, FCGR3A, FCGR3B, FCN1, FCN2, FCN3, FCRL5, FDPS, FERMT3, FETUB, FGA, FGB, FGFBP2, FGFR1, FGFR3, FGFR4, FGG, FGGY, FGL1, FGL2, FH, FHL1, FKBP15, FKBP3, FKBP4, FKBP5, FKBP9, FLG, FLG2, FLII, FLNA, FLNB, FLNC, FLT4, FMOD, FN1, FNTA, FOLR3, FRAS1, FSCN1, FST, FSTL1, FSTL3, FTCD, FTH1, FTL, FTO, FUBP1, FUCA1, FUCA2, FURIN, G3BP1, G6PD, GAA, GAL3ST1, GALK1, GALM, GALNS, GALNT1, GALNT10, GALNT2, GALNT4, GALNT5, GALNT6, GALNT7, GALT, GANAB, GAPDH, GARS1, GART, GAS6, GASK1A, GBA1, GBE1, GBP1, GBP2, GBP4, GBP5, GC, GCLC, GCLM, GCNT1, GDA, GDF2, GDI1, GDI2, GFRA2, GGCT, GGH, GGT5, GHR, GIMAP4, GINM1, GINS3, GINS4, GLA, GLB1, GLCE, GLDN, GLG1, GLIPR2, GLO1, GLOD4, GLUD1, GLUL, GM2A, GMPPB, GNAI2, GNAQ, GNAS, GNB1, GNB2, GNB4, GNMT, GNPDA1, GNPDA2, GNPTG, GNS, GOLIM4, GOLM1, GOLM2, GOT1, GOT2, GP1BA, GP1BB, GP5, GP6, GP9, GPC1, GPC6, GPD1, GPI, GPLD1, GPNMB, GPS1, GPT, GPX1, GPX3, GRAP2, GRB2, GRHPR, GRN, GSK3A, GSN, GSPT1, GSR, GSS, GSTM2, GSTM3, GSTM5, GSTO1, GSTP1, GSTT1, GUSB, GZMB, GZMH, H2BC11, H2BC12, H4C1, H6PD, HABP2, HAGH, HAL, HAO1, HAPLN1, HAPLN3, HARS1, HAVCR2, HBA1, HBB, HBD, HBG1, HBG2, HCFC1, HCK, HCLS1, HDGF, HEG1, HEXA, HEXB, HFE, HGD, HGFAC, HIBADH, HIKESHI, HK3, HLA-A, HLA-C, HLA-DPA1, HLA-DPB1, HLA-DRA, HLA-DRB1, HLA-DRB4, HLA-DRB5, HLA-E, HMBS, HMCN1, HMCN2, HMGCS1, HMGCS2, HMOX1, HNRNPA1, HNRNPA2B1, HNRNPC, HNRNPD, HNRNPF, HNRNPH1, HNRNPK, HNRNPR, HNRNPU, HNRNPUL2, HP, HPCAL1, HPD, HPN, HPR, HPRT1, HPSE, HPX, HRG, HRNR, HSD11B1, HSD17B10, HSD17B8, HSP90AA1, HSP90AB1, HSP90B1, HSPA13, HSPA1A, HSPA2, HSPA4, HSPA5, HSPA6, HSPA8, HSPA9, HSPB1, HSPBP1, HSPD1, HSPE1, HSPG2, HSPH1, HTATSF1, HTRA1, HUWE1, HYAL1, HYOU1, IARS2, ICAM1, ICAM2, ICAM3, ICOSLG, IDE, IDH1, IDH2, IDO1, IDS, IFI35, IFIT1, IFIT3, IGDCC4, IGF1, IGF2, IGF2R, IGFALS, IGFBP1, IGFBP2, IGFBP3, IGFBP4, IGFBP5, IGFBP6, IGFBP7, IGLL5, IHH, IL13RA1, IL16, IL18, IL1R2, IL1RAP, IL33R, IL6R, IL6ST, ILF2, ILF3, ILK, IMPA1, IMPDH2, INHBC, INHBE, INSR, IPO5, IQGAP1, IQGAP2, IRGQ, ISG15, ISG20, ISLR, ISOC1, ITGA1, ITGA11, ITGA2, ITGA2B, ITGA4, ITGA5, ITGA6, ITGA7, ITGA9, ITGAL, ITGAM, ITGAV, ITGB1, ITGB2, ITGB3, ITIH1, ITIH2, ITIH3, ITIH4, ITLN1, ITM2B, IVL, IWS1, JAG1, JAML, JCHAIN, JUP, KARS1, KCTD12, KDR, KHDRBS1, KHK, KHSRP, KIAA0319L, KIT, KLB, KLK7, KLKB1, KNG1, KPNA2, KPNB1, KPRP, KREMEN1, KRT1, KRT10, KRT13, KRT14, KRT15, KRT16, KRT17, KRT2, KRT23, KRT3, KRT31, KRT33B, KRT34, KRT35, KRT36, KRT4, KRT5, KRT6A, KRT6B, KRT6C, KRT73, KRT75, KRT77, KRT78, KRT79, KRT8, KRT80, KRT82, KRT83, KRT84, KRT85, KRT86, KRT9, KYNU, L1CAM, LAG3, LAMA2, LAMA3, LAMA5, LAMB1, LAMB2, LAMC1, LAMP1, LAMP2, LAMTOR1, LAMTOR3, LANCL1, LAP3, LASP1, LBP, LCAT, LCN1, LCN2, LCP1, LDHA, LDHB, LDLR, LEO1, LEPR, LGALS3, LGALS3BP, LGALS7, LGALSL, LGMN, LILRA1, LILRA2, LILRA3, LILRA5, LILRA6, LILRB1, LILRB2, LILRB5, LIMS1, LIPC, LIPG, LMAN1, LMAN2, LMNA, LMNB1, LMNB2, LNPEP, LOC102724023, LOXL3, LPA, LPL, LRG1, LRP1, LRRC4B, LRRFIP1, LRRN1, LSAMP, LSM2, LSM8, LSP1, LSR, LTA4H, LTBP1, LTBP2, LTBP3, LTBP4, LTF, LUM, LY75, LYVE1, LYZ, MACF1, MACROH2A1, MADCAM1, MAGOH, MAMDC2, MAN1A1, MAN1A2, MAN1B1, MAN1C1, MAN2A1, MAN2A2, MAN2B1, MAN2B2, MAN2C1, MANBA, MANF, MANSC1, MAP2K1, MAP4, MAPK1, MAPK14, MAPK3, MARCKS, MARCO, MASP1, MASP2, MAT1A, MAT2A, MAT2B, MATN2, MATN3, MB, MBL2, MCAM, MCM2, MCM4, MCM5, MCM6, MCM7, MDH1, MDH2, ME1, ME2, MEGF10, MEGF8, MEGF9, MELTF, MEPE, MERTK, MET, MFGE8, MFNG, MGAM, MGAT1, MGAT2, MGAT3, MGAT5, MIA3, MINPP1, MME, MMP1, MMP19, MMP2, MMP3, MMP8, MMP9, MMRN1, MMRN2, MNDA, MOGS, MPO, MPST, MRC1, MRC2, MRI1, MSLN, MSN, MST1, MSTN, MTA2, MTAP, MTHFD1, MTTP, MUC1, MVD, MX1, MXRA5, MXRA8, MYG1, MYH14, MYH7, MYH9, MYL1, MYL12B, MYL6, MYL9, MYO1F, MYO1G, MYOC, MYOM3, NAA25, NADK, NADK2, NADSYN1, NAGA, NAGK, NAGLU, NAGPA, NAMPT, NAP1L1, NAP1L4, NAPA, NAPRT, NARS1, NASP, NAXD, NCALD, NCAM1, NCAM2, NCAN, NCBP1, NCF2, NCK2, NDST1, NECTIN1, NECTIN2, NEK9, NELL2, NENF, NEO1, NEU1, NHERF1, NHLRC3, NIBAN1, NIBAN2, NID1, NID2, NIF3L1, NIT1, NIT2, NLN, NME1, NME2, NME3, NMI, NOMO3, NONO, NOTCH1, NOTCH2, NOTCH3, NOTCH4, NOTUM, NPC2, NPEPPS, NPL, NPLOC4, NPM1, NPTX1, NPTX2, NQO2, NRBP1, NRCAM, NRDC, NRP1, NRP2, NRXN1, NRXN3, NSFL1C, NT5C, NT5DC1, NT5E, NTM, NUCB1, NUCB2, NUCLEOLIN, NUDC, NUDCD1, NUDT21, NUDT5, NUMA1, NUP93, OAF, OGA, OGDH, OGFR, OGN, OIT3, OLA1, OLFM1, OLFM4, OLFML2B, OLFML3, OMD, OPCML, ORM1, ORM2, OSBP, OSCAR, OSGEP, OSMR, OSTF1, OTC, OVGP1, OXCT1, P4HB, PA2G4, PABPC1, PACSIN2, PAF1, PAFAH1B1, PAICS, PAIP1, PAK1, PAK2, PAK3, PAM, PAMR1, PAPLN, PAPOLA, PAPPA2, PARK7, PARP1, PARVG, PC, PCBD1, PCBP1, PCBP2, PCCA, PCCB, PCDH1, PCDH12, PCDH17, PCDH18, PCDH9, PCDHGC3, PCK2, PCMT1, PCNA, PCOLCE, PCOLCE2, PCSK6, PCSK9, PCYOX1, PCYT1A, PCYT2, PDCD6IP, PDGFD, PDGFRA, PDGFRB, PDIA3, PDIA4, PDIA6, PDLIM1, PDXK, PDXP, PEAR1, PEBP1, PEBP4, PECAM1, PEF1, PEPD, PF4, PF4V1, PFAS, PFKL, PFKP, PFN1, PGAM1, PGAM2, PGD, PGK1, PGLYRP1, PGLYRP2, PGM1, PGM2, PGP, PHYKPL, PI16, PIGR, PIK3CD, PIK3R1, PIP, PIPOX, PKD1, PKHD1L1, PKLR, PKM, PKP1, PKP3, PLA1A, PLA2G15, PLA2G7, PLA2R1, PLAT, PLAUR, PLBD2, PLCB2, PLCG2, PLD3, PLD4, PLEC, PLEK, PLEKHO2, PLG, PLIN1, PLIN3, PLOD1, PLOD3, PLS1, PLS3, PLTP, PLXDC1, PLXDC2, PLXNA1, PLXNA2, PLXNB1, PLXNB2, PLXND1, PM20D1, PML, PNLIP, PNP, PNPO, PODN, PODXL, POF1B, POFUT4, POMGNT1, PON1, PON3, POR, POSTN, PPA1, PPA2, PPAT, PPBP, PPCS, PPIA, PPIB, PPL, PPM1A, PPM1B, PPM1F, PPM1G, PPM1L, PPP1CA, PPP1CB, PPP1CC, PPP1R18, PPP1R7, PPP2R1A, PPP2R2A, PPP2R5D, PPP3CA, PPP3CB, PPP3R1, PRAP1, PRCP, PRDX1, PRDX2, PRDX3, PRDX4, PRDX6, PRELP, PREP, PRF1, PRG2, PRG4, PRKACA, PRKAR1A, PRKCSH, PRL, PRMT1, PRMT5, PROC, PROCR, PROS1, PROZ, PRPF19, PRPS1, PRRC1, PRSS1, PRSS2, PRSS3, PRTN3, PRXL2A, PSAP, PSAT1, PSMA1, PSMA2, PSMA3, PSMA4, PSMA5, PSMA6, PSMA7, PSMB1, PSMB10, PSMB2, PSMB3, PSMB4, PSMB5, PSMB6, PSMB7, PSMB8, PSMB9, PSMC1, PSMC2, PSMC3, PSMC4, PSMC5, PSMC6, PSMD1, PSMD11, PSMD12, PSMD13, PSMD14, PSMD2, PSMD3, PSMD5, PSMD6, PSMD7, PSMD9, PSME1, PSME2, PSME3, PSMF1, PTGR1, PTK7, PTMA, PTP4A2, PTPA, PTPN1, PTPN11, PTPN6, PTPRB, PTPRC, PTPRD, PTPRE, PTPRF, PTPRG, PTPRJ, PTPRK, PTPRM, PTPRS, PTPRZ1, PTX3, PUF60, PVR, PXDN, PYCARD, PYGB, PYGL, PYGM, PZP, QARS1, QDPR, QPRT, QSOX1, QSOX2, RAB10, RAB11B, RAB14, RAB18, RAB1A, RAB1B, RAB21, RAB27A, RAB27B, RAB2A, RAB31, RAB32, RAB35, RAB4A, RAB5A, RAB5B, RAB5C, RAB6A, RAB7A, RAB8A, RAB8B, RABGGTA, RAC1, RAC2, RACK1, RAD23A, RAD23B, RAN, RANBP1, RANBP3, RANGAP1, RAP1B, RAP1GDS1, RARRES2, RBBP4, RBBP7, RBP4, RCC1, RCC2, RCN1, RCSD1, RDX, RECK, RECQL, REG1A, REG1B, RELN, RETN, RHOA, RNASE2, RNASE4, RNASE6, RNASET2, RNF213, RNH1, RNPEP, RO60, ROBO1, ROBO2, ROBO4, ROR1, RPA1, RPA2, RPA3, RPIA, RPL12, RPL18, RPL30, RPLP0, RPLP2, RPRD1B, RPS14, RPS18, RPS27A, RPS3, RPSA, RRBP1, RRM2, RSU1, RTN4RL2, RUVBL1, RUVBL2, S100A11, S100A14, S100A4, S100A7, S100A8, S100A9, SAA1, SAA2, SAA4, SAE1, SAMHD1, SARS1, SBSN, SCARA5, SCARF1, SCG2, SCG3, SCLY, SCP2, SCPEP1, SCRN2, SCYL1, SDC4, SDF4, SDHA, SDHB, SDK1, SDK2, SDSL, SEC23A, SEC23B, SEC24C, SEC31A, SELE, SELENBP1, SELENOP, SELL, SELP, SEMA3A, SEMA3F, SEMA3G, SEMA4A, SEMA4B, SEMA4C, SEMA4D, SEMA4G, SEMA7A, SEPHS1, SEPTIN7, SERPINA1, SERPINA10, SERPINA11, SERPINA12, SERPINA3, SERPINA4, SERPINA5, SERPINA6, SERPINA7, SERPINB1, SERPINB10, SERPINB12, SERPINB2, SERPINB3, SERPINB5, SERPINB6, SERPINB7, SERPINB9, SERPINC1, SERPIND1, SERPINE1, SERPINE2, SERPINF1, SERPINF2, SERPING1, SERPINI1, SET, SEZ6, SEZ6L, SEZ6L2, SF3A1, SF3A2, SF3B2, SFN, SFPQ, SFRP4, SFTPB, SH3BGRL, SHBG, SHH, SHMT1, SHMT2, SHPK, SHTN1, SIAE, SIGLEC1, SIGLEC14, SIL1, SIRPA, SIRPB1, SKAP2, SKP1, SLC1A5, SLC29A1, SLC2A1, SLC38A10, SLC3A2, SLC44A2, SLC4A1, SLPI, SMOC1, SMPD1, SMPDL3A, SNAP23, SND1, SNED1, SNRPD2, SNX2, SOD2, SOD3, SORD, SORL1, SORT1, SPARC, SPARCL1, SPINK5, SPINT1, SPON1, SPON2, SPP1, SPP2, SPTA1, SPTAN1, SPTB, SPTBN1, SQOR, SRC, SRGN, SRPX, SRRM2, SRSF6, SSB, SSC5D, ST13, ST14, ST3GAL1, ST3GAL6, ST6GAL1, ST6GALNAC1, ST8SIA4, STAB1, STAB2, STAT1, STAT3, STAT5A, STC2, STIP1, STMN1, STOM, STRAP, STRBP, STXBP2, SUB1, SUCLG2, SULT2A1, SUOX, SUSD5, SVEP1, SWAP70, SYNCRIP, TAB1, TAGLN, TAGLN2, TALDO1, TARS1, TBCA, TCERG1, TCN1, TCN2, TCOF1, TCP1, TCTN3, TEK, TES, TF, TFPI, TFRC, TGFB1, TGFBI, TGFBR3, TGM1, TGM2, TGM3, TGOLN2, THBS1, THBS2, THBS3, THBS4, THOP1, THRAP3, THSD1, THSD7A, TIE1, TIMP1, TIMP2, TIMP3, TINAGL1, TKFC, TKT, TLL2, TLN1, TLR2, TMEM132A, TMEM132C, TMPRSS6, TNC, TNFAIP2, TNFAIP6, TNFRSF21, TNFSF10, TNN, TNPO1, TNXB, TOP1, TOP2A, TOP2B, TP53I3, TPD52L2, TPI1, TPM1, TPM3, TPM4, TPP1, TPP2, TREML1, TRHDE, TRIM22, TRIM28, TRIM29, TSKU, TSN, TSNAX, TTC38, TTR, TUBA1A, TUBA4A, TUBB, TUBB1, TUBB4A, TUBB4B, TUFM, TWF2, TXN, TXNDC15, TXNDC5, TXNL1, TXNRD1, TXNRD2, TYMP, TYMS, U2AF2, UAP1, UBA1, UBA2, UBA7, UBE2I, UBE2L3, UBE2N, UBE2O, UBE2V1, UBQLN1, UBQLN2, UBR7, UGGT1, UGP2, UMOD, UNC13D, UPB1, UPF1, UPP1, UROC1, UROD, USO1, USP10, USP14, USP15, USP5, VAPA, VARS1, VASN, VASP, VAT1, VBP1, VCAM1, VCAN, VCL, VCP, VEGFC, VGF, VIM, VNN1, VPS25, VPS26A, VPS26B, VPS35, VSIG4, VTN, VWF, WARS1, WAS, WDR1, WDR44, WFIKKN2, WNK1, XDH, XPNPEP1, XPNPEP2, XPO1, XRCC5, XRCC6, XRN2, XYLT2, YLPM1, YWHAB, YWHAE, YWHAG, YWHAH, YWHAQ, YWHAZ, ZFR, ZG16, ZYX
Column: ao1c06681_si_002.xlsx-Table_S1-Unnamed_1
Caption: ao1c06681_si_002.xlsx

Genes (589): A1BG, ACAT2, ACBD3, ACIN1, ACO1, ACO2, ACTB, ACTBL2, ACTR2, ACTR3, ADA, ADAMDEC1, ADAMTS13, ADGRG6, ADH5, ADIPOQ, ADSS2, AFM, AGT, AHNAK, AHSA1, AKAP12, AKAP13, AKR1A1, AKR1B1, ALB, ALDH16A1, ALDH1A1, ALDH9A1, ALDOA, AMBP, AMY1A, AMY2A, ANGPTL3, ANGPTL6, ANP32A, ANTXR1, AP1B1, APLP2, APOA1, APOA4, APOC1, APOC4, APOD, APOF, APOH, APOL3, APOM, ARF5, ARHGAP1, ARL8A, ARL8B, ARPC1B, ARPC2, ARPC3, ARPC4, ARPC5, ARSG, ART3, ART4, ASAH2, ATP6V1A, ATRN, AZGP1, B3GNT2, B3GNT8, B4GAT1, BCAM, BCAT1, BCHE, BIN1, BLVRA, BMP1, BOC, BPNT2, BTD, C1QA, C1QB, C1QC, C1QTNF5, C1RL, C1orf56, C3, C4BPB, C6, C7, CA2, CACYBP, CAMP, CAND1, CANT1, CAPN1, CAPZA1, CAPZB, CASP3, CBR1, CCDC126, CCN2, CD59, CD5L, CDC37, CDC42, CDH1, CDH13, CDH6, CDHR5, CDON, CETP, CFD, CFH, CFHR1, CFP, CHID1, CHL1, CHST10, CHST12, CHST3, CLEC3B, CLU, CNDP1, CNDP2, CNTFR, CNTN1, CNTN3, COL18A1, COL6A1, COL6A2, COLEC10, COLEC11, COPE, CORO1A, CORO1B, CPA1, CPB2, CPM, CPN1, CPPED1, CPXM1, CRISP3, CRP, CRYL1, CST3, CTBS, CTPS1, CTR9, CTSF, CUL1, CYRIB, DAG1, DCBLD1, DCBLD2, DCPH1, DDT, DLD, DNM1L, DPP3, DPYD, DSG2, EEF1A1, EEF1B2, EEF1D, EEF1G, EEF2, EFHD2, EGFR, EHBP1L1, EHD1, EIF2S1, EIF3B, EIF4E, EIF4G1, ENG, ENO1, ENO2, ENPP1, ENTPD5, EPB41L2, EPB41L3, EPHA1, EPHA4, EPRS1, ERP44, ERVMER34-1, ETF1, EXT1, EXT2, EXTL2, EZR, F10, F12, F13B, F2, F5, F7, FAM20C, FAM234A, FAM3C, FAT1, FBP1, FGB, FGFR1, FGFR3, FGG, FKBP3, FN1, FSCN1, FTH1, FTL, FUCA1, FUCA2, GAL3ST1, GALNT1, GALNT5, GALNT6, GAPDH, GARS1, GART, GASK1A, GC, GDI1, GDI2, GHR, GIMAP4, GLCE, GLDN, GNB2, GNB4, GNPDA1, GNPTG, GOLM1, GOT2, GP1BA, GPI, GPLD1, GPX3, GRB2, GSPT1, GSS, GSTO1, H2BC12, H4C1, HABP2, HCLS1, HDGF, HGFAC, HK3, HMOX1, HNRNPA1, HNRNPA2B1, HNRNPC, HNRNPD, HNRNPK, HNRNPU, HPRT1, HPX, HRG, HSP90AA1, HSP90AB1, HSPA1A, HSPA4, HSPA8, HSPA9, HSPE1, HSPG2, HSPH1, HYAL1, ICOSLG, IDE, IDH1, IFI35, IFIT3, IGF1, IGF2, IGFALS, IGFBP3, IGFBP4, IGFBP5, IGFBP6, IHH, IL1RAP, IL33R, IL6ST, ILF2, ILF3, IMPA1, INHBC, IQGAP1, ISG15, ITGA1, ITGA5, ITGA6, ITGA7, ITGB1, ITGB3, ITIH1, ITIH2, KARS1, KCTD12, KHSRP, KLB, KLKB1, KNG1, KRT85, KYNU, LAMP1, LAP3, LBP, LCAT, LCP1, LDHA, LILRB2, LIPC, LMNA, LMNB1, LOXL3, LPL, LRRC4B, LSAMP, LSM2, LSM8, LTA4H, LTBP1, MACF1, MAN2A2, MANBA, MAP2K1, MAP4, MAPK14, MAPK3, MARCKS, MASP1, MAT2A, MAT2B, MCAM, MDH1, MDH2, ME1, MEGF8, MEGF9, MERTK, MGAT2, MGAT5, MINPP1, MMRN1, MMRN2, MOGS, MPO, MRI1, MSLN, MSN, MST1, MTAP, MUC1, MXRA8, NADK, NAGA, NAGK, NAGLU, NAGPA, NAMPT, NAXD, NCAM1, NCAM2, NDST1, NLN, NME3, NMI, NOTCH1, NOTCH2, NOTCH3, NOTUM, NPEPPS, NPL, NPTX1, NRCAM, NRDC, NRP2, NRXN1, NT5DC1, NTM, OGFR, OLFM1, OLFM4, OLFML3, P4HB, PABPC1, PACSIN2, PAIP1, PAK1, PAK2, PAMR1, PAPLN, PARVG, PCBD1, PCBP2, PCDH12, PCDH9, PCOLCE, PCOLCE2, PDGFRB, PDIA3, PDXP, PEAR1, PECAM1, PEF1, PGAM1, PGD, PGK1, PGLYRP2, PHYKPL, PKD1, PKHD1L1, PLEKHO2, PLG, PLIN3, PLS1, PLXDC2, PLXNA2, PLXNB1, PLXND1, PODXL, POFUT4, POMGNT1, PON1, PON3, PPBP, PPCS, PPM1B, PPM1F, PPP1CA, PPP1CB, PPP1CC, PPP1R7, PPP2R1A, PPP2R2A, PPP3CB, PRAP1, PRDX1, PRDX3, PRDX4, PRKCSH, PRMT1, PROC, PROS1, PROZ, PRSS1, PRXL2A, PSAT1, PSMA1, PSMA2, PSMA3, PSMA4, PSMA5, PSMA6, PSMA7, PSMB1, PSMB10, PSMB2, PSMB3, PSMB4, PSMB8, PSMB9, PSMC2, PSMC5, PSME1, PSME2, PTP4A2, PTPA, PTPN6, PTPRF, PTPRG, PTPRJ, PTPRM, PUF60, PVR, PYCARD, PYGB, PYGL, PYGM, QARS1, QSOX2, RAB10, RAB11B, RAB14, RAB21, RAB2A, RAB31, RAB32, RAB35, RAB4A, RAB5A, RAB5C, RAB7A, RBP4, RCN1, RCSD1, RDX, RHOA, RNASE4, RNH1, RNPEP, ROBO4, ROR1, RPL12, RPLP2, RPRD1B, RPS3, RTN4RL2, S100A11, S100A8, S100A9, SAA1, SAA2, SDHA, SDK1, SELENOP, SEMA3G, SEMA4G, SEPHS1, SERPINA10, SERPINA4, SERPINA5, SERPINB6, SERPINB9, SERPINC1, SERPIND1, SERPINF1, SERPINF2, SHTN1, SIL1, SLC3A2, SNED1, SNX2, SOD2, SPARCL1, SPINK5, SPON1, SPP2, SRPX, SRRM2, SSC5D, ST13, ST3GAL6, ST6GALNAC1, ST8SIA4, STAB1, STC2, STMN1, STRBP, SUB1, SWAP70, TALDO1, TARS1, TCTN3, TF, TGFB1, TGFBI, THOP1, THSD7A, TKT, TLL2, TMEM132C, TP53I3, TPD52L2, TPI1, TRHDE, TSNAX, TTR, TXNRD1, TYMP, UBA1, UBA2, UBE2I, UGP2, VASN, VBP1, VIM, VPS26A, VPS35, VTN, WARS1, XPNPEP1, YWHAB, YWHAE, YWHAG, YWHAH, YWHAQ, YWHAZ, ZG16
Column: ao1c06681_si_003.xlsx-Table_S2-Unnamed_1
Caption: ao1c06681_si_003.xlsx

Paper: PMC8892657
